Gene lists read by software from the paper's tables and supplementary files (Rummagene). Names were converted to human gene symbols, whatever the organism studied; row order is not kept.

Genes (33): BCL2A1 BIRC3 CCL19 CCL20 CCR2 CCR7 CD163 CD36 CD68 CSF1 CX3CR1 CXCL1 CXCL3 EDN1 FGL2 FN1 GAPDH HS3ST1 HSD11B1 IDO1 IL6 LIPA MAF MMP14 MRC1 MS4A4A MSR1 MT-CO2 OASL PTX3 SPP1 TNF WWP1
Column: v1.xml-Table_1-Gene_Symbol

Genes (18): CCL2 CCL5 CCL7 CSF3 CXCL5 CXCL9 FGF4 FGF7 GDNF HGF IGFBP1 IL13 IL15 IL2 IL4 IL5 MIF PIGF
Column: v1.xml-Table_2-Unnamed_0

Paper: PMC3640417
